Gene lists read by software from the paper's tables and supplementary files (Rummagene). Names were converted to human gene symbols, whatever the organism studied; row order is not kept.

Genes (201): CCDC88C, ZNF462, PTOV1, CBX8, GFER, C6orf47, INO80B, PRELID3B, FRMD8, SLC5A6, NSD3, ITGB3, GORASP1, UGCG, CYFIP2, SKA1, POLR2L, TOP2A, TAF6L, ARMC10, APEX2, CYB5A, KRT10, LIMK2, DHODH, STC2, ITGA7, ENTPD5, MTRES1, MAZ, ULBP2, FBXO28, HSPA13, ITGA1, PHYKPL, KDM1B, ZNF646, ALKBH6, CHPF, ABCD1, FAM117B, GLG1, PARP12, TRIM38, MUL1, CPEB2, PYGO2, P3H4, BANF1, APP, PCBP4, RAD9A, SEPTIN5, FNDC3B, MEF2D, MCRS1, MRPS24, TNFRSF12A, TMEM192, S100A16, COX11, RUNX2, SLC30A6, GPN2, MICOS13, LRRC42, PTPRK, RAB31, CASC3, FGG, OGFRL1, APOL3, MAN1A1, POLR3H, CDC34, FOXJ3, FAAP100, BLOC1S4, ERCC8, HYKK, SHPRH, EPC2, WDR35, CDT1, VTI1A, AGFG2, DTX2, RAB11FIP2, MRPL10, GRK5, SORT1, EFEMP1, RAB27A, KRT14, CGAS, FUCA1, QSOX1, KBTBD7, GNA12, EIF4EBP1, CCDC174, NRP1, GOLIM4, KRT16, CEBPD, CCN1, ESCO2, NDUFS6, MRPL33, DENND1A, RABL3, TWSG1, PNMA1, PTAR1, LAMA4, PANX1, ABCA3, BTN3A1, PRDM10, POR, SLC39A6, GPX8, RAB33B, TRPC4AP, TUBGCP6, DUSP1, STK11, MCOLN1, APOB, PINX1, SETX, NR4A1, SENP2, NFIL3, ABCB7, RAB24, APBB2, ASB7, KIF20A, MMADHC, COL4A1, MICA, CHTF8, FBXO6, PIGT, HARS2, PCSK9, SCNM1, DYNLT3, ARAF, HSPG2, GAS2L3, INO80E, PPP2R2D, YAF2, CBFA2T2, TADA2B, SPRYD4, NFKBIA, NQO1, THBS1, JUNB, CHCHD4, KLF16, ETS1, PLXNA1, TTC33, RNASEL, ERGIC2, FGD1, RHOC, TBC1D8, KLF4, NFKBIB, RNF169, CTC1, MORF4L1, VARS2, MAFF, ABL1, FLCN, SEPHS2, H1-10, PCYOX1, CEP350, DEF8, DENND6A, PRR14L, DUS2, SERPINE1, CARD19, YIPF4, AP5B1, GEMIN8, IKBIP, P3H2, RND3, AP4M1, PDSS2, MTMR10, NCOA4
Column: CNS-30-e14483-s004.xlsx-OGD-R_vs_OGD-Gene_Name

Genes (6): NR4A1, JUNB, DUSP1, THBS1, SERPINE1, NFKBIA
Column: CNS-30-e14483-s003.xlsx-OGD-R_vs_OGD-id; CNS-30-e14483-s003.xlsx-OGD-R_vs_OGD-Symbol

Paper: PMC11017417 (part 3 of 3)
